Paper: PMC7212295 (part 5 of 11)
Source: Rummagene, which extracts columns of genes from supplementary tables. Genes are given as human symbols even where the study used another organism, and not in the table's order.

Column: 9426204.f12.xlsx-A_Biological_Process-Unnamed_32
Caption: Supplementary Table 3: sequences of primers used for RT-qPCR  Click here for additional data file
Genes (133): TBC1D23, APAF1, NOVA1, RYK, RUNX2, KHDRBS1, AAK1, MCM4, HAP1, ESRP2, ANGPTL3, PRKD1, SLU7, ITGA6, IL1RAPL1, NFAM1, TGFBR2, TSPAN14, GAB1, SLC6A5, SPOP, THAP1, RRAGD, CDK6, TTBK2, TFAM, NF1, MCM6, FGF10, SARNP, DCUN1D3, SERINC1, ESR1, FBXO40, SFRP2, CIMAP3, BNIP3L, PIKFYVE, SF3B3, F2, FOXL1, TRAF6, DNM3, NUP35, UHMK1, AKR1C4, NEDD4L, CPB1, LIG4, RBM20, SNX18, FRS2, UBA5, ATP2B4, PKHD1, ABCB5, RLIM, SIK1, GCNT2, SGIP1, CPE, ACVR2A, SET, PDGFB, ZNF431, ROR2, ZCRB1, SOX11, NR1D2, GPRASP3, ROR1, REL, PRKAA1, KLHL15, AASS, IRAK4, RAB40A, IL16, TAOK3, DNAJC3, SNTG2, COL6A3, MED4, HAUS2, KSR2, ZNF281, TP53BP2, STEAP2, NPY1R, SLC12A1, SRSF3, HCN1, TSC1, UBR3, POLR2F, EEF1A1, NRAS, SRSF5, PLA2G2D, BET1, IFNG, PROX1, PCDHB16, IAPP, PPP2R2B, PIK3C3, ZNF831, EBF4, SSX2IP, PPM1A, SURF4, EPHA6, EHD4, KCTD6, ZNF275, STAMBP, TNIK, PAFAH1B2, F2R, KAT6B, MAPK14, LGR5, LTF, USP16, TRIM38, SGK3, PAWR, BIRC3, TARBP2, NUP37, RAB5A, DAP, UBE2R2

Column: 9426204.f12.xlsx-A_Biological_Process-Unnamed_33
Caption: Supplementary Table 3: sequences of primers used for RT-qPCR  Click here for additional data file
Genes (126): ITGA6, GTF2H5, ANO6, CILK1, AGTR2, CNTN4, ESRP1, CNTN1, RIPK1, OSM, MET, TRIP12, UBA6, PCDHB5, MUSK, SRSF5, TWIST1, GRIN2A, RUNX1, TBC1D23, PLSCR1, MAF, RPL37A, RALGAPB, LGR4, DCUN1D1, TMED7-TICAM2, HOXB2, TUBB, PCDHA1, GLRX2, MTDH, PLAUR, IRAK3, ATP1A2, IAPP, DCC, SOX11, DCX, CSNK1G1, BIRC2, HAS2, TGFBR2, NME1, ZBTB33, TMBIM4, TSHZ3, EVC, PAPPA2, ESCO2, ESR1, PCDHB15, SDC2, OPTN, SNRPE, NFAM1, KLHL11, APC, POU3F3, TNFRSF14, RNF38, PAFAH1B2, TRAF6, SSTR2, TRIM22, IFNG, SLU7, P2RX7, ADAM17, ROCK2, ROR1, SNX18, DLX1, GABRA3, DNAJC3, CEP43, CTDSP2, KSR2, PRKD1, ZNF436, PAFAH1B1, MED4, HAP1, MAGOHB, DICER1, DNA2, AGO1, CPEB2, TRIM59, CCL20, ZNF154, CORO1C, BMP5, HPN, STAMBP, ULK2, RAB38, UBQLN1, RHOT1, HCFC2, GFRA1, PSMD10, KAT6A, SLC25A4, DKK3, PRLR, RBM8A, THAP5, MIA2, TEK, KAT6B, ALPK3, CACNB2, ARHGEF6, HMGA2, EIF3H, NEDD4L, ARHGEF12, PTGFR, TAB1, ORC6, ALDH1A2, OR5T1, CCNO, ALDH5A1, GCNT1

Column: 9426204.f12.xlsx-A_Biological_Process-Unnamed_34
Caption: Supplementary Table 3: sequences of primers used for RT-qPCR  Click here for additional data file
Genes (120): GOLGA8A, VPS4A, ATP2B4, RBM22, CYBB, TIRAP, CD47, RIPK1, CMKLR2, IRAK4, DLX1, PABPC1, SLU7, FOXO3, LURAP1, TFAM, NR4A2, TLR6, PIK3C3, FOXG1, BCL2L11, PRKD1, TAOK1, SRPK1, RAB1A, SMYD2, TRAF6, ATP10A, DLC1, KAT6A, TNIK, VTCN1, DNAJB9, KIAA0586, RUNX2, BAZ2B, STAMBP, PTPN5, MED6, TEK, GAB1, RAPGEF2, DLG2, ZNF831, ETF1, DICER1, SGK2, WDFY2, RRAGD, MED4, ANK3, TRIM32, RAB37, PLSCR1, BMP4, MCM6, BIRC2, F2, NLGN1, THAP1, BIRC3, ATP1A2, APC, FLRT3, SH3GLB1, NEDD1, NMUR2, EBF4, RAB5A, PDGFB, TBL1XR1, ZBTB1, RAB23, ERBB3, SFRP2, PHIP, SDIM1, EIF2AK2, NOTCH2, PRMT2, UBE2N, CD44, EPHX2, ZNF304, ESR1, CSTF2, KSR2, TAOK3, HIPK1, HPN, UBR3, TWIST1, CEP43, ASF1A, ANGPT1, MED20, NAIP, DCUN1D1, ROR2, SLC39A14, DSG1, PDGFC, CREB1, TBC1D5, SOS1, POU3F3, PRCP, DNAJC3, ULK1, NEDD4L, AMIGO2, LIG3, MAPK14, ARHGEF5, ADAM17, RNF213, SET, COL4A3, NFAM1, SHANK2

Column: 9426204.f12.xlsx-A_Biological_Process-Unnamed_35
Caption: Supplementary Table 3: sequences of primers used for RT-qPCR  Click here for additional data file
Genes (122): PDGFB, RREB1, IAPP, KIF3A, GCNT2, PSEN1, PRKD1, ATP2B2, HIF1A, SRSF2, TSHZ3, SYPL1, ITGA6, NEDD4L, PSMC4, RFFL, KAT6B, TNKS2, APAF1, NF1, TFAM, FBXL4, RUNX2, LPIN1, SRSF1, SIK1, PLAUR, CALCRL, GAD2, YWHAZ, TEK, UBE2N, G3BP2, HDAC2, CPEB3, REL, NR4A1, CD226, UBE2A, ATP2C1, TNIK, RUNX1, KLHL11, YME1L1, SRSF5, CTH, PGR, FGF13, TP53BP2, PIAS2, F2, CRY1, PLG, ADSL, PKHD1, SF3B3, USP13, PEAK1, MOB1B, HCFC2, TPR, UBR3, IFT70A, DICER1, ARHGEF5, CRIPTO, LLGL1, IMPACT, GTF2F2, DOK5, OTUD3, MRPL13, VPS4A, XIAP, ACVR2A, SFRP2, ZNF35, FER, SET, ADAM22, UNC5C, FBXO45, NOTCH2, TBC1D5, ELF1, TGFBR2, MYD88, SUPT4H1, CCL20, PPP1R12B, SOX11, STK24, ATP11B, ASXL2, CD44, IL33, PIK3C3, CALM1, TRIM32, PHIP, RBM8A, BIRC3, TMCO1, RAPGEF2, DHX33, NFAM1, BBS10, SMU1, MED6, RAB1A, VCL, MAP2K6, INHBA, IFNG, BCL2, ATF3, MAPK9, VCAN, ATP10A, MET, PTPN2, ZNF398

Column: 9426204.f12.xlsx-A_Biological_Process-Unnamed_36
Caption: Supplementary Table 3: sequences of primers used for RT-qPCR  Click here for additional data file
Genes (117): TAB3, BIRC5, KLHL11, NFIB, RYK, RAPGEF2, METAP1, HAP1, FBXO45, ESR1, NALCN, PDGFB, KMT2A, VPS4A, ASB11, PRKAA1, LMAN2L, ALG10B, UBE2K, ALPK3, SEMA4F, ZBTB1, HECTD2, GOSR1, DAP, SCAMP1, ASPN, ZNF398, FOXG1, ATP11B, ZNF420, SLU7, IFNG, CSNK1G1, FZD5, CEMIP2, KAT2B, TWIST1, UBD, GRIN2B, PIAS1, NEK10, ANG, INHBA, CCL13, NHLH1, LPXN, SRSF3, OPTN, FOXO1, KLK3, ROR2, HIGD1A, EBAG9, ZNF317, PCDHB4, ABCB11, FRZB, NOVA1, GTF2H5, CSTF2T, HAS2, TRIM59, PSMD10, MDFIC, HCFC2, ZNF304, LTF, RAB38, ZNF831, ANO6, NOTCH2, ALOX5AP, RBM8A, KIAA0586, PAFAH1B1, CD302, BMP2K, ROR1, RAB5A, RPL37A, HSPA5, HIF1A, SFRP2, RGCC, GSPT1, MAPK1, GDF5, RAB1A, RUNX2, POU3F3, PCDH18, ZNF674, HECW1, BMP4, RTF1, ARHGEF6, ADAM17, USP13, COL11A1, MED6, NUDT21, P2RX7, BNIP3, RUNX1, CYBB, PAXIP1, SCN2A, TRIM38, CLASP2, CCPG1, F2R, FGF12, APLNR, CPSF7, PRDX3, PRKD1

Column: 9426204.f12.xlsx-A_Biological_Process-Unnamed_37
Caption: Supplementary Table 3: sequences of primers used for RT-qPCR  Click here for additional data file
Genes (107): SLC6A5, NR5A2, ALOX15, DKK3, RTF1, IFT70A, ATP2C1, TSHR, PDGFC, SFRP2, ZNF830, TFAM, PHLPP1, TRIM59, ARL1, MED4, SLC25A26, SRSF5, ZNF551, ITGA6, PCYOX1, PSMD10, HMGA2, IAPP, PLSCR1, IMPACT, TAOK3, BMP4, PAPPA2, PI4K2A, DLL1, FRS2, CPSF6, SEMA4A, RNF24, SORL1, CAMK2G, GNAQ, FOXO1, TWIST1, RNF217, RNPC3, CREB5, HAP1, LANCL2, BMP5, CADM1, FANCF, RUNX1, SCAMP1, RAPGEF2, ULK2, CSTF2, RBM22, USP15, TTBK2, NOTCH2, ZBTB4, PXT1, ANO6, TAOK1, GCNT2, TRIM32, TRAF6, KMT2A, BEX1, FRK, AGTR2, C5AR1, DOK6, MAP3K2, ORC6, ROR1, IL23A, BIRC5, HIF1A, TNRC6A, ANAPC1, HSP90B1, PDGFB, RUNX2, SFPQ, TAB3, YME1L1, UBR1, PDS5A, RLIM, RAB6A, PCDHB16, TNIK, PCDHB3, EGFR, MTMR7, ATP11B, IRF6, INSR, PLXNA3, STEAP2, DOK5, CD180, HCN1, PSEN1, DAND5, TGFBR2, PRKD1, ZNF304, NEDD4L

Column: 9426204.f12.xlsx-A_Biological_Process-Unnamed_38
Caption: Supplementary Table 3: sequences of primers used for RT-qPCR  Click here for additional data file
Genes (108): LTBP1, TRIP11, SF3B3, NUP62CL, USP15, IRF4, NUP37, TGFB2, ROR1, P2RX7, SNX4, IFNG, KCNQ3, OR5T1, PPM1F, ATP2B1, CTNNAL1, PDZD11, CSTF2, INO80D, TRA2B, TFAM, ZBTB4, EEF1A1, SUPT4H1, FER, SMYD2, SRSF1, PAFAH1B1, TLR3, GTF2A1, PCDHA5, CRIPTO, GTF2H5, ADAM17, BMP4, NALCN, BIRC5, TENT4A, PDGFB, UBE2N, SNTG2, UBR1, TMCC1, FBN1, TAF1B, GDF11, AAK1, ULK1, PURA, TWIST1, ZNF793, FAP, ZNF436, PHIP, KHDRBS1, KERA, SRGAP3, SPTBN2, SPOPL, PRKAA2, PLG, RGCC, SLC38A9, ROR2, TBL1XR1, NAIP, DCUN1D3, FGG, FOXO1, PRKD1, ATG5, FBXO45, SDK2, ANO6, TRHDE, CYBB, IAPP, MED6, RAB40A, BNIP2, DDX19B, MED20, DYNLL2, BAG4, RPL28, PKHD1, ARSK, SOS1, LONRF3, KRAS, HIF1A, FOXP1, TYSND1, PAWR, THAP1, TIRAP, SYVN1, TLR6, BAZ2B, TSLP, STK24, DNAJC10, NUGGC, RAB5A, C5AR1, ALPK3, RHOBTB3

Column: 9426204.f12.xlsx-A_Biological_Process-Unnamed_39
Caption: Supplementary Table 3: sequences of primers used for RT-qPCR  Click here for additional data file
Genes (102): FBXO40, HNRNPK, RCHY1, HMBOX1, DNAJC3, ZNF792, GTF2A2, XIAP, PCDHA4, NEDD4L, CNTN4, RBM8A, IRAK4, RFFL, SRGAP2, ORC6, ERLIN1, CNTN1, SNX27, FLRT2, NOTCH2, PPBP, GRIN2A, CSNK1G1, ROR1, PDS5A, SMCR8, HSP90B1, TAB3, UBE2K, HOXB2, PDE12, HSPA5, RUNX1, SUPT4H1, PRKD1, BIRC5, CACNB2, ANO6, BMP4, SSR1, ZNF154, INO80D, PRDM10, DKK3, FOXO1, SSH1, C2CD4A, F5, MAPK9, MOAP1, CSTF2T, TAB1, PRKAR1A, KANK2, NEURL1B, BRAP, KAT6B, RGCC, BSND, RREB1, CNKSR3, CD47, CEP43, NUDT21, RUNX2, PDGFB, CDH18, ANKH, NR4A2, SHC4, EIF2AK2, TAF4B, ROR2, ALX1, HPRT1, BIRC2, SIK1, PSEN1, USP16, NLN, ZNF831, ANO3, MSH3, MET, HIF1A, PCDHB5, TNIK, ASB15, SLU7, STK38L, F2R, GFRA1, ZBTB7C, COL19A1, IAPP, L2HGDH, IFNG, SP1, IFT74, RIPK1, POLR2D

Column: 9426204.f12.xlsx-A_Biological_Process-Unnamed_40
Caption: Supplementary Table 3: sequences of primers used for RT-qPCR  Click here for additional data file
Genes (100): CRIPTO, RNPC3, TDG, THAP1, SOS1, PGR, LTF, PCDHA3, KAT6A, ST3GAL6, ZBTB4, CLEC4C, EID1, SGK3, KPNB1, NUP205, HIF1A, CD44, SULF2, PCDHB4, RNMT, KIF3A, TNIK, CYP4F11, AKAP6, NF1, SCAMP1, ZNF830, UBD, ZBTB1, DNAJC10, BCL2L11, TRAF6, ZNF398, FPR2, RNF213, TRIM37, TRIM59, OSBPL8, SET, HPN, IRF4, NR4A1, POLR2F, EHD4, BMP4, DLC1, PSMD10, CD200, IFNG, ANAPC1, RAB40A, ASAP2, PHIP, STAMBP, FLRT3, FOXO3, MTDH, ANK3, TNFRSF14, PRKD1, TFAP2A, RAB33B, USP16, FAS, SHC3, NOVA1, ANGPT1, ORC2, SCUBE3, PDGFB, SMAD2, RFFL, CXCL10, ERLIN2, ZNF275, INSR, ATXN1, PDZD11, IFNE, CBL, HSP90B1, LONRF2, TWIST1, TIRAP, TRDN, SLC5A7, AGR2, MYD88, TGFB2, TRMT61B, RAB23, AGO1, RTF1, RPL28, SSX2IP, TRIM38, SLC17A2, BRAP, KMT2A

Column: 9426204.f12.xlsx-A_Biological_Process-Unnamed_41
Caption: Supplementary Table 3: sequences of primers used for RT-qPCR  Click here for additional data file
Genes (100): CDH19, RAB4A, ZNF154, SCAI, AIMP1, NOTCH2, TNFRSF14, RAB23, EEF1A1, EGFR, PLG, HCN1, IL23A, TAPBP, RBM22, SLC9B2, TFAM, SNX27, HLTF, EID2, UBD, PSEN1, SCUBE1, APC, CD164, ARHGEF5, TARDBP, RUNX1, TAF3, KAT2B, COL4A3, PAPPA2, ALPK3, CEP43, CECR2, FBXO40, RAD21, TGFB2, MFN2, CSTF2, IMPACT, NDP, UBE2N, TRA2B, ARSB, ROR2, BIRC2, RAP2B, SEMA4C, TTBK2, ATP6V1C1, PTPRZ1, FOXO1, PUM2, RHOT1, ITGA6, PXT1, RTF1, RNMT, ZBTB7C, DLG2, ASF1A, TRIM32, BCL2, CD47, GNAI1, PHIP, UBE2A, ZKSCAN3, PRKD1, NUFIP1, BARD1, BIRC3, EID1, ROCK2, TAOK1, TSHZ3, MAP3K1, TASP1, LTF, BSND, FAS, RAPGEF2, HIF1A, NEK10, MET, RBBP8, SNRPB2, GRIN2B, MAPK1, IL1RAPL1, SFRP2, RAB10, CCNO, SRSF2, KANK2, MSR1, PKHD1, HAP1, ROR1

Column: 9426204.f12.xlsx-A_Biological_Process-Unnamed_42
Caption: Supplementary Table 3: sequences of primers used for RT-qPCR  Click here for additional data file
Genes (99): SSX2IP, CD226, BNIP3, NHLH1, HMBOX1, CCL13, SNX4, NR5A2, P2RX7, BAMBI, ZNF790, ORC2, EID2, LTF, TRPM3, TTR, RPAP2, FNIP2, UBQLN1, UBE2V2, RAB37, STAMBP, VCL, RNF20, PRDX3, PPM1F, MAPK13, STX2, SRSF1, FOXO1, RHOT1, RDX, AGGF1, ROR1, EID1, TNKS2, ATF3, SYPL1, CXCL10, SUPT4H1, POLR2D, WDR59, LEPROT, PKHD1, TFAP2A, DCUN1D3, TPR, IRF8, HLTF, ARSB, RNF213, CNIH1, SFRP2, RBM8A, HIVEP1, OPTN, STK38L, CAND1, HIF1A, HNRNPA1, APC, PTGFR, PPM1D, UBE2N, YME1L1, EIF4EBP2, TGFB2, FER, FAS, FOXO3, PCDHB3, SDC2, ZNF148, LRRC8C, ADAM12, TLR6, USP25, FOXG1, UBE2G2, RIPK1, SLC25A4, CREB1, PHIP, ROR2, KRAS, PIK3C3, TRIM32, ANKRD17, RAB23, ACKR3, CRB1, DNAJC3, ATG5, FGF10, EGFR, CALM3, CD46, NPTX1, RAB39A

Column: 9426204.f12.xlsx-A_Biological_Process-Unnamed_43
Caption: Supplementary Table 3: sequences of primers used for RT-qPCR  Click here for additional data file
Genes (93): ATXN1, LRRC8D, SDC2, PRDX2, STX2, SFRP2, PCDHA2, PPIG, ZBTB4, CLCN5, RIPK1, POLR2F, PLXNA3, KCTD21, HIVEP3, ERBB3, TYSND1, MAPK9, ARHGAP12, MAP2K6, HIF1A, SRSF1, CLEC4C, KRAS, TNKS2, PAFAH1B1, NPHP3, APLNR, IAPP, WDFY2, TEK, ZNF551, PPP3R1, PHIP, HOXD13, INHBA, DLL1, TNFSF4, POLR1B, RAB6A, ZNF423, TRAF6, DOK5, MET, CD44, ALOX15, POLR3A, BIRC2, SNX2, PRR11, TNIK, PDGFB, FLRT2, LRRC4C, SEMA4F, ROR1, HPN, MIA2, NABP1, UBD, CCNO, BTN2A2, NDUFS1, EGFR, ZKSCAN3, TSLP, SUPT4H1, ZNF91, ARHGAP29, CDK17, PA2G4, DSG1, CD164, RFX7, ATP6V1C2, NOVA1, RNF217, HDAC2, SF3B1, RAB1A, BIRC5, PRKD1, TAOK3, RBBP8, ZNF398, HLTF, PDGFC, ANGPT1, ARHGEF6, TAB3, UBE2H, SMCR8, ANKRD17

Column: 9426204.f12.xlsx-A_Biological_Process-Unnamed_44
Caption: Supplementary Table 3: sequences of primers used for RT-qPCR  Click here for additional data file
Genes (88): TGFB2, ADAM17, TASP1, ZKSCAN3, BEX1, GABRA2, NPTX1, PRKD1, TNFSF8, MGLL, PLG, SFRP2, RAB27A, SRSF5, SHANK2, BARD1, SOD2, TWIST1, CD47, CLCN4, SOS1, BCLAF1, RIPK1, PRKAR1A, ANGPTL3, VTCN1, LONRF3, PTPRN2, TRAF6, EPHX2, POC1B, KMT2A, HIVEP1, TARDBP, LNPEP, RNF24, BIRC2, ARSK, TRIM38, LRRC8B, HIVEP2, RNF20, PDGFC, RAB6A, SNAI1, ABTB2, NLGN1, RGCC, BAG4, SNRPB2, NF1, VPS53, C5AR1, DLC1, MET, SNX6, PDGFB, PCDHA9, MED20, TEK, MAPK14, KCTD11, GDF5, PAFAH1B1, SOCS4, CSTF2T, ZNF793, ERBB3, ANG, BAZ2B, STK24, PSMD10, EIF2AK2, PHF21A, PKHD1, NHLH1, CAV2, IAPP, UBD, RFX7, PCDHB16, MYD88, PBLD, MARK1, HAS2, DNA2, SRSF10, DOK6

Column: 9426204.f12.xlsx-A_Biological_Process-Unnamed_45
Caption: Supplementary Table 3: sequences of primers used for RT-qPCR  Click here for additional data file
Genes (89): REL, CD44, TRIM35, POLR3D, GDF5, RNPC3, KCNQ3, HNRNPA0, RRAGD, RAB39B, TMCC1, FEM1C, FER, SMAD2, PPIA, INHBA, TBL1XR1, ZBTB4, MRPL13, CALM1, FIGNL1, STX2, TAB1, ASPRV1, BARD1, SEMA4A, GPM6B, GABRA1, MAP2K6, SUPT4H1, DHX36, INSR, HECTD4, P2RY1, BMP5, TLR3, HAP1, ARHGAP20, MPPE1, LPAR1, MTDH, PCDHA8, HIVEP3, PRKAR1A, ULK2, TBC1D8B, PDGFB, NF1, USP24, BIRC3, ACVR1C, ROR2, HPN, ZNF675, ZNF792, HIF1A, RTF1, NEDD9, TFAM, CUL4A, HNRNPA1, ERCC6, ARNT2, OMA1, DARS1, KCTD11, FRZB, LONRF2, BIRC2, ATG5, KLK3, RAP2B, MOAP1, SGK2, IAPP, GINS4, ATP6V1C1, YES1, SYVN1, AKAP6, DLX1, PSMC4, ZNF148, OSTM1, TARDBP, NAIP, BRAP, RDX, TNIK

Column: 9426204.f12.xlsx-A_Biological_Process-Unnamed_46
Caption: Supplementary Table 3: sequences of primers used for RT-qPCR  Click here for additional data file
Genes (86): TRIM32, TEK, TLR8, BIRC3, CDK17, PFN2, BCL2L11, RAB27B, RAB6A, SMARCA2, RPA1, ZNF304, LTBP2, CD44, FGF10, GCNT2, BARD1, TLR6, USP24, ACVR2A, PTGFR, MLLT3, HSPA5, NF1, PCDHB5, SGK3, GID4, SF3B1, RAB27A, TAF4B, POU6F2, NOX5, LLGL1, UBE2H, RNF217, FAS, RAPGEF2, RHOT1, GABRA4, PHF21A, ST8SIA2, TRMT61B, LTF, RBBP4, APC, RABGAP1L, ZNF831, ULK1, TSLP, GSPT1, ERGIC2, TFAP2A, KAT6B, OMA1, EIF2AK2, SMAD2, CHML, PDGFB, HIF1A, SLU7, KCTD21, DLL1, TNFSF4, RAD9B, GPM6B, ATP6V1C2, PPARGC1A, POU2F1, TRA2B, LNPEP, HMBOX1, RAB37, DGKI, PPIL1, ZNF423, VTA1, CNTN1, ALX1, PM20D2, TFAM, IFNAR1, MET, BMP4, ZNF275, PSEN1, TGFB2

Column: 9426204.f12.xlsx-A_Biological_Process-Unnamed_47
Caption: Supplementary Table 3: sequences of primers used for RT-qPCR  Click here for additional data file
Genes (79): MAPK14, ATXN1, HIGD1A, SLC12A1, BET1, MTPN, EGFR, FAS, HMGA2, DSG1, NEK7, VCAM1, PPARGC1A, TAB1, FPR2, ITGA6, KRAS, POLR2D, TWIST1, PRKD1, DONSON, ASF1A, SBNO1, ROCK2, GRIN2B, HOXB2, POLR3E, ESR1, NDP, PCDHA7, DCAF10, PGR, BRAP, APC, FRZB, WDFY2, RAB4A, ATP9B, PSEN1, ZNF154, PNMA1, PAFAH1B2, RCC2, SNX6, CCL13, UBE2A, BMP4, AGGF1, SNAI1, RREB1, FOXO3, POU2F1, ATF3, MYD88, RBBP4, ROR2, PRKAA1, TPR, RAB40A, FAP, USP25, BMPR1A, SGK2, ARHGEF5, SRSF10, KAT6A, TAOK3, HIVEP2, LTF, PCDHB4, FOXO1, CD44, INSR, NAIP, CPSF7, SPOP, GABRA2, SMAD2, CBL

Column: 9426204.f12.xlsx-A_Biological_Process-Unnamed_48
Caption: Supplementary Table 3: sequences of primers used for RT-qPCR  Click here for additional data file
Genes (88): KPNB1, PSEN1, SELPLG, CRIPTO, COL5A2, CNTN1, WDFY2, SCLT1, ZNF429, NOTCH2, INHBA, CPEB3, AICDA, RFFL, PRPF38A, FOXO3, MET, GABRA3, PUM2, NAP1L1, ZNF831, TARDBP, MRPL13, PSMC4, RPL35A, CDO1, SNX27, CHN1, RAB10, USP25, RTF1, RGCC, NFATC2, CNTN4, ARHGEF6, IAPP, FGF10, HIF1A, KLHL24, RYK, ZNF423, BARD1, HAP1, ZNF148, CBX5, CD47, POLR2F, POLR2D, STK24, HDAC2, ANGPT1, SMAD2, TEK, EGFR, EIF2AK2, RREB1, IL33, PCDHA6, ITLN1, ZNF146, TBC1D8B, TSLP, CCNO, UNC79, TNK1, ZFP36L2, POLR3F, GABRA1, DHX33, BIRC3, UBE2H, ZNF790, INSR, PRKAA2, EXPH5, ARSB, PRKD1, PKHD1, TGFB2, TAF3, FRZB, MYD88, ORC2, GRHL2, UBE2G2, FOXO1, ZNF398, HNRNPA0

Column: 9426204.f12.xlsx-A_Biological_Process-Unnamed_49
Caption: Supplementary Table 3: sequences of primers used for RT-qPCR  Click here for additional data file
Genes (75): PARVA, HIF1A, HLTF, RABGAP1L, BAMBI, TLR3, LTBP1, ERBB3, TAOK1, EIF2AK2, CXCL10, NAP1L1, FOXO1, FBXO32, RAB23, PRKD1, TAF1B, FZD5, CCL20, ZNF675, ROCK2, PPBP, MSR1, ZNF831, INSR, FOXO3, VCL, SNRPB2, PPIL1, CPD, MGLL, TMED7-TICAM2, RIT1, ATG5, MET, MAPK14, FUS, SUPT4H1, LTF, CEP43, IWS1, UBE2A, RNF20, PRDX3, DNAJC10, LPAR1, CBX4, ALOX15, LNPEP, TFAP2A, KMT2A, IL33, HLA-DPB1, PPIA, SEMA4C, ZNF275, KANK2, FGF13, NTAQ1, ATP2B4, PPARGC1A, MBD5, HMBOX1, UBD, SOS1, FGF10, SLC10A6, COL9A1, CHERP, MAOA, CPEB4, SNX6, DCLK1, SMYD2, PCDHB3

Column: 9426204.f12.xlsx-A_Biological_Process-Unnamed_50
Caption: Supplementary Table 3: sequences of primers used for RT-qPCR  Click here for additional data file
Genes (74): RAB39A, RLIM, FGF10, ATXN1, TPR, LRRC66, MFN2, STAM, NUGGC, LTF, HCN1, BCL2, RYK, CD44, HIF1A, PPP3R1, TP53BP2, DCLK1, HMGA2, BAZ2B, INHBA, ATF3, PPBP, TAF1B, NOX1, PSMD10, DLL1, DHX33, MBD5, CALM1, RDX, STX2, PDGFB, BMP5, P2RX7, NR4A2, MAPK14, ALOX15, HNRNPA1, PDGFC, ZNF264, UBE2A, POLR3G, SPRY4, FLRT2, ZNF154, HPN, CDC5L, ZNF549, TRIM32, ATE1, POU2F1, NEK7, CDC50A, CPSF7, ASXL2, HIVEP1, ANP32E, PAFAH1B1, SP3, LLGL1, VTI1B, BCL11B, NF1, ARHGEF5, RBBP8, FBXO32, RAB4A, ABI2, ATP2B2, XIAP, UBE2N, FZD3, RREB1

Column: 9426204.f12.xlsx-A_Biological_Process-Unnamed_51
Caption: Supplementary Table 3: sequences of primers used for RT-qPCR  Click here for additional data file
Genes (70): DHX36, PDGFC, KLHL9, ZKSCAN3, POLR3K, CNTN1, TLL2, SS18L1, CBX5, CXCR4, NF1, MAGOHB, FLRT3, RCAN1, UBE2A, SERPINB10, UBE2H, IVNS1ABP, PAFAH1B2, SEMA4F, HDAC2, KLHL24, CPSF7, HIVEP1, ARHGEF6, TBX20, INSR, CRIPTO, ZNF674, TP53BP2, BMP4, SET, FPR2, RIPK1, PEX19, SULF2, UBE2K, BDNF, BEX1, FAS, BRD7, UBE2N, STAM, SNAI1, GSPT1, BCL11B, NR1D2, PDGFB, RAB27A, SPTBN2, KBTBD7, SF3B1, IFNW1, NABP1, TNK1, HSP90B1, CAMKK2, DHX33, SRPK1, ATP2B1, CUL4A, POLR2D, FOXO1, RAB6A, ESR1, PRPF38A, CILK1, CBX4, SAMSN1, FOXO3

Column: 9426204.f12.xlsx-A_Biological_Process-Unnamed_52
Caption: Supplementary Table 3: sequences of primers used for RT-qPCR  Click here for additional data file
Genes (72): FBN1, UBA2, DZIP3, POLR2D, ARFGEF1, AKAP6, TARDBP, RGCC, APC, NF1, ZKSCAN3, MYD88, NR4A1, TSHZ3, PRKAA1, RAE1, P2RY1, GCNT2, BMP5, CHN1, CUL4A, EGFR, CPE, P2RX7, FBXO32, BARD1, CBX4, TAF1A, FGF10, DLL1, HSPA5, MTDH, MAPK1, INHBA, ZNF431, RANBP3, TAOK3, REL, RPL3L, ZNF148, ST8SIA2, NHLH1, POU2F1, KPNB1, KRAS, SOD2, HSP90B1, PPARGC1A, ASB4, ASAH1, ABCA5, HIVEP3, TWIST1, FUS, ANLN, ALX1, ESR1, FKTN, NEK10, RAD9B, ERLIN1, EIF2AK2, CXCL10, RAB39B, CILK1, PA2G4, SMAD2, ZNF140, HIF1A, MAPK9, U2SURP, TMED7-TICAM2

Column: 9426204.f12.xlsx-A_Biological_Process-Unnamed_53
Caption: Supplementary Table 3: sequences of primers used for RT-qPCR  Click here for additional data file
Genes (61): TASP1, GCNT2, ZNF260, NR4A2, AKAP6, PKHD1, RAB27B, SYT2, PHF21A, HIVEP1, ACVR1C, EGFR, CNTN1, ZNF546, CDK6, SRSF10, STXBP3, POU6F2, NMUR2, TTR, PHKB, SMARCA2, SP1, DLL1, CDC5L, MEX3B, PRKAA2, RAB5A, FER, EIF4EBP2, ZNF141, ACKR3, HMGA2, SNX6, VCL, PSMD10, NOX1, NFATC2, FOXG1, DHX36, TFAP2A, APC, BMPR1A, TSLP, SORL1, CENPF, SSR1, UBE2K, RAB39A, GABRA4, PDGFC, ZNF423, PSMC4, RNF24, SRGAP3, CHERP, BMP4, THBS4, CLCN5, ZNF148, ZBTB7C

Column: 9426204.f12.xlsx-A_Biological_Process-Unnamed_54
Caption: Supplementary Table 3: sequences of primers used for RT-qPCR  Click here for additional data file
Genes (62): INTS2, TNFSF4, EGFR, CLCN4, DCLK1, TSHZ1, RAB10, NCLN, LTF, HIVEP3, MOAP1, IL7R, BMP4, SYVN1, CAV2, INSR, HPN, ZNF304, EIF4EBP2, MAGOHB, WNK3, TGFB2, TOP2A, POLR2F, BCL2, DLX1, PSMC4, TBC1D8B, CHERP, TAOK1, MICAL2, PHKG2, FUBP1, TTC3, CRIM1, SRGAP2, BDNF, HAS2, FER, SBNO1, CAMKK2, ASXL2, NUDT21, EIF2AK2, CNOT7, EXT2, HNRNPA0, FGL2, RREB1, TFAP2A, SNX6, SPRY1, SLC12A1, PRDX3, ABTB2, KLHL5, CNTN4, RAB27A, PTGS2, BRPF1, KIAA0586, POLR2D

Column: 9426204.f12.xlsx-A_Biological_Process-Unnamed_55
Caption: Supplementary Table 3: sequences of primers used for RT-qPCR  Click here for additional data file
Genes (56): SS18L1, RGCC, POLR2F, NFATC2, RIPK1, RABGAP1L, U2SURP, HIVEP2, INSR, GOLGA6D, SERPINB10, KRAS, CD164, ANGPT1, PPIL1, TSHZ2, OSTM1, RDX, AMIGO2, TBCK, INHBA, UBE2A, SPRY3, CALU, STK24, PRDX2, KHDRBS1, C5AR1, SMAD2, BRD7, LRP6, ZNF429, PSMC4, HIVEP3, COPS2, MYD88, HNRNPK, DAP, POLR3A, TGFB2, BCL2, ALX1, VTA1, RAB39B, SRPK1, GABRA3, BMP5, RNF11, CBL, NR1D2, ZNF304, DROSHA, MDM4, PGK1, TEK, ERBB3

Column: 9426204.f12.xlsx-A_Biological_Process-Unnamed_56
Caption: Supplementary Table 3: sequences of primers used for RT-qPCR  Click here for additional data file
Genes (59): RLIM, GRK4, CPSF7, BNIP3, FOXO3, PRCP, RAD9B, MGAT4A, NDP, FGF10, UBE2G2, APC, ARHGAP26, RFFL, NUP43, FBXL4, SLC26A7, BRCA1, SPRTN, RAB4A, SPRY1, SUPT4H1, SYT16, CILK1, CHMP2B, UBE2N, ASXL2, PPARGC1A, ERLIN2, RAB27B, CHERP, ZNF154, GCLC, SLC26A9, DHX33, EIF3F, BMP4, ATP2B4, MAPK1, ST3GAL6, S1PR2, PKHD1, NFATC2, STK38L, CCL20, PA2G4, HLTF, ESRRG, ALX1, ASAH1, BCL2, XIAP, RAB3GAP2, PTPN2, POU6F2, HMGA2, TGFB2, TFAP2A, BAG4

Column: 9426204.f12.xlsx-A_Biological_Process-Unnamed_57
Caption: Supplementary Table 3: sequences of primers used for RT-qPCR  Click here for additional data file
Genes (58): DLC1, BCL2L11, IFT70A, COPS2, CDK15, OSM, ZBTB1, CXCL10, ZNF106, HMGA2, HIVEP2, PDGFB, LRP1B, CNOT7, PDGFC, NR1D2, CNTN1, UBE2N, MYD88, BMP4, FGF10, DCLK1, NFATC2, HIF1A, CBX6, MAPK1, RAB27A, SRPK1, VTCN1, UFL1, ITGB1, RAE1, NABP1, CPE, PSEN1, PRDX3, UBL4A, BRAP, CAV2, SMARCA2, BARD1, ZNF549, STXBP3, TEK, TGFB2, ZNF423, ERLIN1, PA2G4, MSR1, TAB1, RANBP3, RREB1, SET, MDM4, PRPF38A, KLHL24, SLC26A9, RPS24

Column: 9426204.f12.xlsx-A_Biological_Process-Unnamed_58
Caption: Supplementary Table 3: sequences of primers used for RT-qPCR  Click here for additional data file
Genes (56): POU2F2, TSHZ3, CBX5, CALU, LGR4, TMED7-TICAM2, GDF11, RAB39B, SUMO3, TPP2, FGL2, CPSF6, UNC79, BMP4, OTUD1, PHOX2B, NUDT21, TSLP, RAB27A, PPARGC1A, CNOT6, EIF4E, DDR1, RAB5A, FNIP2, RYK, TNFSF4, ZNF300, HNRNPA1, BCLAF1, DARS1, HNRNPK, PSEN1, NR4A2, MEX3B, FPR2, TRIP12, FOXO1, ZNF148, TGFB2, ESRRG, FIGNL1, EIF2AK2, ABTB2, RAB10, TWIST1, HIVEP1, FZD5, STRN, FARSB, ATP2B2, P2RY1, CHM, TAB3, SNAI1, EIF3F

Column: 9426204.f12.xlsx-A_Biological_Process-Unnamed_59
Caption: Supplementary Table 3: sequences of primers used for RT-qPCR  Click here for additional data file
Genes (53): TNFSF8, CBL, PTPN2, TAB1, RNF152, MAGOHB, AGO1, C5AR1, CBX4, MARK1, NF1, TGFB2, HIVEP3, CD40, BCL11B, RAB27B, ZNF146, IQGAP2, HNRNPK, FOXG1, USP25, FAP, WASF2, RREB1, FGF10, BMP4, CUL4A, INHBA, RAB39A, PDGFC, NEDD4L, CHRDL1, ASB4, UBD, POU2F1, ERLIN2, INSR, TRIP12, CHERP, TBCK, FER, COPS2, MAPK1, BAZ2B, NR1D2, INTS7, SRSF10, ZFP36L2, OTUD3, FBXL4, DAP, PIWIL2, FUS

Column: 9426204.f12.xlsx-A_Biological_Process-Unnamed_60
Caption: Supplementary Table 3: sequences of primers used for RT-qPCR  Click here for additional data file
Genes (51): DSTYK, ZNF35, ASB5, APC, YES1, ZNF140, CDK6, INHBA, CNTN1, UBE2K, OSM, PAG1, DARS1, RTF1, RAD9B, PRCP, BRPF1, GCNT2, CDK17, HIGD1A, ESR1, SUPT4H1, CBX5, OTUD3, IVNS1ABP, ATP2B1, CENPF, HSPA2, REL, CDC5L, GCLC, SP3, ABTB2, MEX3B, PLD1, TRIM32, RAB27A, TENM1, ZNF420, ZBTB4, SOD2, SHPRH, RIPK1, ZNF546, TAB1, SS18L1, DUSP19, TP53BP2, GID4, HSP90B1, SEMA4C

Column: 9426204.f12.xlsx-A_Biological_Process-Unnamed_61
Caption: Supplementary Table 3: sequences of primers used for RT-qPCR  Click here for additional data file
Genes (50): TNFRSF14, TEK, HMGA2, GNS, NFATC2, FOXO1, CEP43, CNOT7, SSR1, TAF15, OSM, SMARCA2, P2RX7, APC, RPAP2, CBX4, XAF1, PSEN1, ZBTB1, SIM1, ZNF304, KBTBD7, RPL35A, MAGOHB, FBXL4, STK24, S1PR2, NR4A2, GCLC, ZNF776, RCAN1, RAB39B, SMAD2, ATP6V1C1, DZIP3, SERP1, PTPN14, BMP10, ST8SIA2, SYT9, ZNF264, HIF1A, DLC1, HNRNPK, MSL2, ESR1, RAB3GAP2, MAP3K2, BAG4, HMGB1

Column: 9426204.f12.xlsx-A_Biological_Process-Unnamed_62
Caption: Supplementary Table 3: sequences of primers used for RT-qPCR  Click here for additional data file
Genes (50): PEX2, TFAP2A, FBXL4, CRIPTO, HIVEP2, EGFR, PTPRZ1, PDGFB, MAFB, PLAC8, HAS2, GDF5, UBE2K, RAB27B, EIF2AK2, ZNF660, SPHKAP, IL7R, NR4A1, ATP6V1C2, NHLH1, PIK3CB, HMGA2, MAGOHB, GTF2H5, ZBTB4, RGCC, AKR1C2, TGFB2, RAB5A, PUM2, PSMC4, RIPK1, MIB1, CNOT7, NR1D2, TRERF1, BTG1, FNIP2, CD40, RPL35A, UBXN7, AMOTL1, FPR2, NF1, CLCN5, WNK3, ZNF141, RCOR1, RNF11

Column: 9426204.f12.xlsx-A_Biological_Process-Unnamed_63
Caption: Supplementary Table 3: sequences of primers used for RT-qPCR  Click here for additional data file
Genes (49): BRCA1, PDE3B, PIK3CG, NAP1L1, DUSP2, BRWD1, FLRT2, U2SURP, BCL2, TRERF1, S1PR2, AAK1, NUS1, CREBZF, EIF2AK2, GDF11, NFYA, TAOK3, TNFSF4, IQGAP2, AGO3, MAP3K1, SRPK1, HIF1A, RAD21, BRPF1, TADA2A, ESR1, PTPN2, KLHL8, NUGGC, UCHL3, RAB10, RANBP6, RAB5A, SMARCA2, PPARGC1A, TRIM32, DLG2, MAP2K6, RPA1, SORL1, DSN1, CLCN4, TWIST1, TRIM35, NTAQ1, BCL11B, DZIP3

Column: 9426204.f12.xlsx-A_Biological_Process-Unnamed_64
Caption: Supplementary Table 3: sequences of primers used for RT-qPCR  Click here for additional data file
Genes (43): TTC3, NFATC2, UBE2A, CILK1, NEDD4L, ZNF704, INSR, SORL1, FBN1, RNF152, PIKFYVE, ZNF420, UCHL3, TFCP2, PLD1, CHERP, TAOK1, TGFB2, SS18L1, TIA1, AKAP13, CCPG1, ARHGAP29, NRAS, CCN6, RREB1, UBE2G2, EIF2S3, MYD88, ZNF140, MTDH, CRIPTO, SENP1, FAS, BMP4, HSP90B1, GLI3, COPS2, ZNF253, ESR1, SMARCA2, NR1D2, FLRT3

Column: 9426204.f12.xlsx-A_Biological_Process-Unnamed_65
Caption: Supplementary Table 3: sequences of primers used for RT-qPCR  Click here for additional data file
Genes (45): SP1, FUBP1, SORL1, MYD88, PPP3R1, HOXC10, RPL3L, ANGPT1, F5, RTF1, HNRNPK, HLTF, BMP5, PKD2, RNF144A, NR4A2, RAB10, SP3, LIMK2, DENND4A, SHPRH, TPR, ITGB1, TSLP, BHLHE41, RLIM, NF1, BARD1, YES1, NEK10, BAMBI, INHBA, OSTM1, CASP10, PA2G4, NUDT21, EPHX2, MTDH, GNS, CDK15, ZNF300, TSHR, CAND1, SNX18, POU2F2

Column: 9426204.f12.xlsx-A_Biological_Process-Unnamed_66
Caption: Supplementary Table 3: sequences of primers used for RT-qPCR  Click here for additional data file
Genes (45): BMP5, CAV2, GAN, ESR1, S1PR1, HNRNPK, ZNF776, BMP4, RPL3L, TTR, NEK7, RDX, TFAP2A, ZNF30, NIPBL, NR4A2, PSMC4, PKHD1, TNFSF4, NMUR2, FAS, NKAP, ANGPT1, PLAC8, TBCK, INSR, ING1, PSEN1, CUL4A, HIVEP1, EHD4, UBE2R2, COPS2, HIPK1, BMPR1A, ZNF260, CPEB4, TRIP12, TRIM5, ZNF146, MSL2, BAMBI, CXCL6, AGO1, NHLH1

Column: 9426204.f12.xlsx-A_Biological_Process-Unnamed_67
Caption: Supplementary Table 3: sequences of primers used for RT-qPCR  Click here for additional data file
Genes (44): SMARCA2, PRDX3, CNOT7, FUBP1, SGK3, CCR7, BDNF, DSN1, UNC79, CPEB3, ITGB1, MOAP1, MLEC, ZNF420, BMP4, RDX, NFATC2, FOXO3, SPIRE1, TNK1, MCM3AP, ACER3, REL, RYK, AGGF1, RAD21, CCN1, MED13, HIPK3, BRCA1, TSPAN14, HAS2, CD40, PEX2, PCDHB5, ACKR3, GAN, SP3, PTPN13, DDR1, INSR, TRIM32, SNAI1, HIVEP3

Column: 9426204.f12.xlsx-A_Biological_Process-Unnamed_68
Caption: Supplementary Table 3: sequences of primers used for RT-qPCR  Click here for additional data file
Genes (44): UCHL3, RCOR1, DYRK3, CEP43, TEK, SLC22A9, SMAP2, ALX1, INSR, GTF2H5, CNOT6, SPCS2, ITGAM, FCRL3, OSM, BIRC5, PRDX2, MAFF, CAV2, HNRNPK, NRAS, POU6F2, CCN4, RIPK1, MAPK14, SNAI1, EIF2AK2, SGK2, TGFB2, SLC2A4RG, BMP4, HEY1, FBXL4, ZNF264, CDK6, ZNF704, PCDHB4, MAPK1, RAB3GAP2, RAB27A, GLI3, REL, DDR1, ZBTB4

Column: 9426204.f12.xlsx-A_Biological_Process-Unnamed_69
Caption: Supplementary Table 3: sequences of primers used for RT-qPCR  Click here for additional data file
Genes (41): RNF144A, BAG4, FER, NFATC2, CBX4, PDZRN3, UBE2K, NR4A2, RAB5A, REL, ARHGAP26, CNTN4, CAND1, DAP, MECP2, HMGA2, CNOT7, TNFAIP8, POLR3A, CREBZF, TAF4B, GAB1, ATP2B4, ING5, PHKB, NKRF, ZNF660, HIVEP2, MDM4, PHLPP2, FGF10, ST3GAL6, MGAT4A, IL24, SIM1, DHX36, TMT1A, BMP10, INSR, ZNF134, PHF21A

Column: 9426204.f12.xlsx-A_Biological_Process-Unnamed_70
Caption: Supplementary Table 3: sequences of primers used for RT-qPCR  Click here for additional data file
Genes (39): CDK6, ERBB3, TADA2A, KDM5A, PHLPP1, PCDHB3, TNK1, NABP1, LRRC4, QPCT, NIPBL, ZNF536, CD58, AKR1C2, FOXO1, MLX, TTR, NOVA1, ZNF253, ZNF148, SMG1, STRN, HIVEP1, CDC42BPB, UBE2R2, CD40, ESRRG, BCL11B, WDR6, GDF5, ZNF254, ZDHHC13, OSM, HMGA2, HSPA5, BIRC2, KIF14, MEX3B, RGCC

Column: 9426204.f12.xlsx-A_Biological_Process-Unnamed_71
Caption: Supplementary Table 3: sequences of primers used for RT-qPCR  Click here for additional data file
Genes (39): ESRRG, ZNF253, NAP1L1, CD33, BMP10, PIK3CB, MDM4, BHLHE41, NUP35, LRRC4C, MLEC, MTDH, MYO9A, CNOT7, NR1D2, APC, BRCA1, INHBA, AP2B1, ALX1, POLR3A, TEAD1, INTS7, BIRC3, KSR2, GCLC, HEY1, MSRB2, ZNF140, PPARGC1A, FGF13, GAN, FIGNL1, TSLP, SIX1, IL7R, RAB6A, CDC42BPA, CAMKK2
